Gene lists read by software from the paper's tables and supplementary files (Rummagene). Names were converted to human gene symbols, whatever the organism studied; row order is not kept.

Genes (483): ABCC2, ABCC9, ABCG1, ABTB2, ACHE, ACSL5, ACTN2, ACVR1C, ADAM8, ADAMTSL3, ADAR, ADCY10, ADGRF3, ADM2, ADRB2, AGBL2, AGRN, AIM2, AKAP3, ALDH8A1, ALK, ALOX5, ALPK3, ANGPTL1, ANKDD1B, ANKRD33B, ANKRD45, ANO5, AOC2, AP3B2, APOBEC3D, APOBEC3F, APOBEC3G, APOL1, APOL2, APOL3, APOL4, APOL6, ARAP2, ARC, ARHGAP27, ARID5A, ARL9, ATF3, ATP10A, B3GNT2, BAMBI, BANK1, BATF2, BATF3, BBC3, BEST3, BIRC3, BLTP3A, BMF, BRIP1, BST2, BTC, BTN3A1, C17orf67, C21orf91, C2CD4A, C3, C3AR1, C4A, C4B, C6orf141, CA1, CACNA1I, CACNG6, CACNG8, CAPN3, CARD16, CASP1, CASP10, CASP7, CCDC13, CCDC194, CCDC62, CCL20, CCL5, CCNA1, CD274, CD34, CD38, CD83, CDC14A, CDK18, CEACAM1, CEACAM19, CETP, CFAP57, CFAP70, CFB, CH25H, CHAC1, CHRNB2, CIMAP1B, CLDN23, CMPK2, CMTR1, CMYA5, CNP, COL11A2, CPEB3, CSF1, CSRNP1, CTSS, CX3CL1, CXCL10, CXCL11, CXCL16, CXCL3, CXCL8, CXCL9, CYP19A1, CYP2J2, DCAF4L1, DDIT3, DDO, DDX60, DDX60L, DHX58, DLL1, DNAH12, DNHD1, DSP, DTX3L, DUSP2, DUSP8, EFCAB5, EGF, EGR2, EGR3, EHD4, EIF2AK2, ELAPOR1, ELOVL7, EPSTI1, EREG, ERN1, ETS2, ETV7, EXOC3L1, FAM162B, FAM194C, FAM222A, FAM43A, FBXO6, FER1L6, FOS, FOSB, FRMD3, FST, FZD5, GABRR2, GBP1, GBP2, GBP3, GBP4, GBP5, GCA, GCH1, GCNT4, GGT1, GIMAP2, GMPR, GPM6A, GPR61, GRIK1, GRIP2, GTPBP1, H2BC26, H4C13, HAPLN3, HDAC9, HEATR9, HELZ2, HERC5, HERC6, HES4, HES6, HEXD, HLA-B, HLA-DOB, HLA-E, HLA-F, HSH2D, ICAM5, ID2, ID4, IDO1, IER2, IFI16, IFI27, IFI35, IFI44, IFI44L, IFI6, IFIH1, IFIT1, IFIT2, IFIT3, IFIT5, IFITM1, IFNB1, IFNL1, IFNL2, IFNL3, IFNLR1, IL12A, IL12RB2, IL15RA, IL1A, IL1R2, IL22RA1, IL23A, IL32, IL4I1, IL6, IL7, IQCN, IRAK2, IRF1, IRF2, IRF4, IRF7, ISG15, ISG20, JADE2, JAK2, KCNA1, KCNB1, KCNH7, KCTD14, KIAA0040, KIAA1755, KIF5C, KLF4, KLHDC7B, KLRD1, LAMP3, LAP3, LAT2, LDLRAD4, LEKR1, LGALS12, LGALS9, LIPC, LIPG, LMO2, LOC400499, LRRC66, LRRN2, LRRN3, LSMEM1, LY6E, MAFB, MAP2, MAP3K8, MAPK8IP2, MASTL, MDGA1, MGAM, MLKL, MOV10, MSC, MSX1, MT1M, MVB12B, MX1, MX2, MXD1, MYD88, MYO7A, N4BP1, N4BP2L1, NAPA, NCF2, NCOA7, NEB, NFKBIA, NFKBIE, NFKBIZ, NKX3-1, NLRC5, NMI, NOCT, NOD2, NPTX1, NR4A1, NR4A2, NT5C3A, NUAK2, NUB1, NUDCD1, NUP210L, OAS1, OAS2, OAS3, OASL, OGFR, OPTN, OTUD1, OVGP1, PABIR3, PAPPA2, PARP10, PARP12, PARP14, PARP15, PARP9, PATL1, PATL2, PCDH17, PCGF5, PDE1B, PDE4B, PDZD2, PELI1, PEX5L, PHACTR4, PHF11, PI4K2B, PIK3AP1, PIWIL4, PKD1L1, PLA1A, PLA2G4C, PLAAT2, PLAAT4, PLEKHA4, PLEKHH1, PLSCR1, PMAIP1, PML, PNPT1, PP2D1, PPM1K, PPP1R15A, PRDM6, PRKD2, PROX1, PRPH, PRRG4, PSMB10, PSMB8, PSMB9, PSORS1C1, PTGER4, PTGIR, PTGS2, PTN, PTPN6, RAB20, RAB7B, RAD9A, RAET1L, RASD1, RASGEF1B, RASGRP3, RBCK1, RBM43, RELB, RET, RGMB, RGS20, RHEBL1, RIGI, RIPOR2, RND1, RNF114, RNF125, RNF19B, RNF213, RORB, RRAD, RSAD2, RTL9, RTP4, SAA1, SACK1B, SAMD9, SAMD9L, SAMHD1, SCIN, SCN3A, SDCBP2, SECTM1, SEMA3D, SEMA4A, SEPTIN4, SERPINE3, SERTM2, SHFL, SLA, SLC12A7, SLC15A3, SLC1A3, SLC25A28, SLC26A7, SLC2A12, SLC6A13, SLC6A9, SLCO5A1, SLFN12L, SLFN13, SLFN5, SMTNL1, SOCS1, SP100, SP110, SPATA13, SPATA31G1, SPTBN5, SRGAP3, SRSF12, SSTR2, STAT1, STAT2, STX11, TAP1, TAP2, TBX19, TDRD7, TECTA, TEKTIP1, TEX14, TG, THEMIS2, TIPARP, TLL2, TLR2, TLR3, TMEM140, TMEM229B, TMEM236, TMEM62, TMPRSS11D, TNFAIP2, TNFAIP3, TNFAIP6, TNFRSF9, TNFSF10, TNFSF13B, TNFSF18, TNFSF9, TRAF1, TRANK1, TRIL, TRIM14, TRIM21, TRIM22, TRIM25, TRIM26, TRIM36, TRIM5, TRIM69, TTC39B, TULP2, TYMP, UBA7, UBE2L6, ULBP1, UNC13D, UNC93B1, USP18, USP43, VSIG10L, VXN, WARS1, XAF1, XRN1, ZBP1, ZBTB42, ZC3H12A, ZCCHC2, ZFYVE26, ZMYND15, ZNF442, ZNF620, ZNF704, ZNFX1
Column: Table_2.xlsx-Sheet1-Ensembl_gene_ID
Caption: that were decreased at least two-fold in the infected cells ( Figure 2B , **Supplementary Table 2**)  Differential Expression Analysis  Click here for additional data file

Genes (483): ABCC2, ABCC9, ABCG1, ABTB2, ACHE, ACSL5, ACTN2, ACVR1C, ADAM8, ADAMTSL3, ADAR, ADCY10, ADGRF3, ADM2, ADRB2, AGBL2, AGRN, AIM2, AKAP3, ALDH8A1, ALK, ALOX5, ALPK3, ANGPTL1, ANKDD1B, ANKRD33B, ANKRD45, ANO5, AOC2, AP3B2, APOBEC3D, APOBEC3F, APOBEC3G, APOL1, APOL2, APOL3, APOL4, APOL6, ARAP2, ARC, ARHGAP27, ARID5A, ARL9, ATF3, ATP10A, B3GNT2, BAMBI, BANK1, BATF2, BATF3, BBC3, BEST3, BIRC3, BLTP3A, BMF, BRIP1, BST2, BTC, BTN3A1, C17orf67, C21orf91, C2CD4A, C3, C3AR1, C4A, C4B, C6orf141, CA1, CACNA1I, CACNG6, CACNG8, CAPN3, CARD16, CASP1, CASP10, CASP7, CCDC13, CCDC194, CCDC62, CCL20, CCL5, CCNA1, CD274, CD34, CD38, CD83, CDC14A, CDK18, CEACAM1, CEACAM19, CETP, CFAP57, CFAP70, CFB, CH25H, CHAC1, CHRNB2, CIMAP1B, CLDN23, CMPK2, CMTR1, CMYA5, CNP, COL11A2, CPEB3, CSF1, CSRNP1, CTSS, CX3CL1, CXCL10, CXCL11, CXCL16, CXCL3, CXCL8, CXCL9, CYP19A1, CYP2J2, DCAF4L1, DDIT3, DDO, DDX60, DDX60L, DHX58, DLL1, DNAH12, DNHD1, DSP, DTX3L, DUSP2, DUSP8, EFCAB5, EGF, EGR2, EGR3, EHD4, EIF2AK2, ELAPOR1, ELOVL7, EPSTI1, EREG, ERN1, ETS2, ETV7, EXOC3L1, FAM162B, FAM194C, FAM222A, FAM43A, FBXO6, FER1L6, FOS, FOSB, FRMD3, FST, FZD5, GABRR2, GBP1, GBP2, GBP3, GBP4, GBP5, GCA, GCH1, GCNT4, GGT1, GIMAP2, GMPR, GPM6A, GPR61, GRIK1, GRIP2, GTPBP1, H2BC26, H4C13, HAPLN3, HDAC9, HEATR9, HELZ2, HERC5, HERC6, HES4, HES6, HEXD, HLA-B, HLA-DOB, HLA-E, HLA-F, HSH2D, ICAM5, ID2, ID4, IDO1, IER2, IFI16, IFI27, IFI35, IFI44, IFI44L, IFI6, IFIH1, IFIT1, IFIT2, IFIT3, IFIT5, IFITM1, IFNB1, IFNL1, IFNL2, IFNL3, IFNLR1, IL12A, IL12RB2, IL15RA, IL1A, IL1R2, IL22RA1, IL23A, IL32, IL4I1, IL6, IL7, IQCN, IRAK2, IRF1, IRF2, IRF4, IRF7, ISG15, ISG20, JADE2, JAK2, KCNA1, KCNB1, KCNH7, KCTD14, KIAA0040, KIAA1755, KIF5C, KLF4, KLHDC7B, KLRD1, LAMP3, LAP3, LAT2, LDLRAD4, LEKR1, LGALS12, LGALS9, LIPC, LIPG, LMO2, LRRC66, LRRN2, LRRN3, LSMEM1, LY6E, MAFB, MAP2, MAP3K8, MAPK8IP2, MASTL, MDGA1, MGAM, MLKL, MOV10, MSC, MSX1, MT1M, MVB12B, MX1, MX2, MXD1, MYD88, MYO7A, N4BP1, N4BP2L1, NAPA, NCF2, NCOA7, NEB, NFKBIA, NFKBIE, NFKBIZ, NKX3-1, NLRC5, NMI, NOCT, NOD2, NPTX1, NR4A1, NR4A2, NT5C3A, NUAK2, NUB1, NUDCD1, NUP210L, OAS1, OAS2, OAS3, OASL, OGFR, OPTN, OTUD1, OVGP1, PABIR3, PAPPA2, PARP10, PARP12, PARP14, PARP15, PARP9, PATL1, PATL2, PCDH17, PCGF5, PDE1B, PDE4B, PDZD2, PELI1, PEX5L, PHACTR4, PHF11, PI4K2B, PIK3AP1, PIWIL4, PKD1L1, PLA1A, PLA2G4C, PLAAT2, PLAAT4, PLEKHA4, PLEKHH1, PLSCR1, PMAIP1, PML, PNPT1, PP2D1, PPM1K, PPP1R15A, PRDM6, PRKD2, PROX1, PRPH, PRRG4, PSMB10, PSMB8, PSMB9, PSORS1C1, PTGER4, PTGIR, PTGS2, PTN, PTPN6, RAB20, RAB7B, RAD9A, RAET1L, RASD1, RASGEF1B, RASGRP3, RBCK1, RBM43, RELB, RET, RGMB, RGS20, RHEBL1, RIGI, RIPOR2, RND1, RNF114, RNF125, RNF19B, RNF213, RORB, RRAD, RSAD2, RTL9, RTP4, SAA1, SACK1B, SAMD9, SAMD9L, SAMHD1, SCIN, SCN3A, SDCBP2, SECTM1, SEMA3D, SEMA4A, SEPTIN4, SERPINE3, SERTM2, SHFL, SLA, SLC12A7, SLC15A3, SLC1A3, SLC25A28, SLC26A7, SLC2A12, SLC6A13, SLC6A9, SLCO5A1, SLFN12L, SLFN13, SLFN5, SMTNL1, SOCS1, SOD2, SP100, SP110, SPATA13, SPATA31G1, SPTBN5, SRGAP3, SRSF12, SSTR2, STAT1, STAT2, STX11, TAP1, TAP2, TBX19, TDRD7, TECTA, TEKTIP1, TEX14, TG, THEMIS2, TIPARP, TLL2, TLR2, TLR3, TMEM140, TMEM229B, TMEM236, TMEM62, TMPRSS11D, TNFAIP2, TNFAIP3, TNFAIP6, TNFRSF9, TNFSF10, TNFSF13B, TNFSF18, TNFSF9, TRAF1, TRANK1, TRIL, TRIM14, TRIM21, TRIM22, TRIM25, TRIM26, TRIM36, TRIM5, TRIM69, TTC39B, TULP2, TYMP, UBA7, UBE2L6, ULBP1, UNC13D, UNC93B1, USP18, USP43, VSIG10L, VXN, WARS1, XAF1, XRN1, ZBP1, ZBTB42, ZC3H12A, ZCCHC2, ZFYVE26, ZMYND15, ZNF442, ZNF620, ZNF704, ZNFX1
Column: Table_2.xlsx-Sheet1-Gene_symbol
Caption: that were decreased at least two-fold in the infected cells ( Figure 2B , **Supplementary Table 2**)  Differential Expression Analysis  Click here for additional data file

Genes (24): BIRC2, BIRC3, CASP1, CXCR3, DBP, HLA-C, HLA-G, IKBKE, IKBKG, ISG15, MAVS, RBCK1, RELA, RIPK1, RNF31, SHARPIN, SRA1, STAT1, STAT3, TIRAP, TLR3, TNFAIP3, TRAF6, UBE2L6
Column: fimmu-12-644153.nxml--Contextual_hub
Caption: that interacted with differentially expressed genes more frequently than predicted by chance alone ( **Table 3**)  Contextual hubs (highly connected molecular nodes) that were found to interact with differentially expressed genes more frequently than expected by chance in human iris pigment epithelial cells 24 hours following infection with ZIKVRIPK1RNF31MAVSRBCK1STAT3RELABIRC3HLA-CDBPSHARPINSTAT1ISG15HLA-GTLR3UBE2L6IKBKESRA1IKBKGBIRC2CASP1TNFAIP3TIRAPCXCR3TRAF6

Genes (137): ACHE, ADAR, ADCY10, AKT1, ALDH8A1, AMY2B, ANKRD1, APOL6, ARMCX1, AVIL, C1orf52, CACHD1, CCDC13, CCDC30, CCDC62, CD83, CDK5R1, CFAP70, CIART, CLN5, CPEB4, CPM, CYLD, DDIT3, DHRS7B, DHX15, DNAH10, DNAH12, DNAI4, DNAJB9, DNAJC3, DNM3, DTX3L, DUSP2, EAF1, EGR2, ELAPOR1, ERN1, ERO1B, FAAH, FAM194C, FICD, GABRE, GABRR2, GLCCI1, GLIS2, GTPBP2, HERPUD1, IFFO2, IFI44, IFIT5, IFITM10, IFRD1, IL32, KCNH7, KDM4B, KDM4C, KDM6B, KDM7A, KDSR, KLHL15, KLHL28, KLRD1, L3MBTL1, LRRC37A3, LRRC56, LRRC66, LUC7L, MAP2K3, MAP3K10, MAP3K8, MGAM, MLKL, MXD1, MYO15B, N4BP1, N4BP2L1, NBPF12, NCF2, NEB, NSMCE4A, OAS1, OTUD3, OVGP1, PAQR6, PARP12, PIEZO1, PLSCR1, PNP, PNPLA2, PRDM6, PROB1, RAPGEF2, RCAN1, RNF43, RRAD, RUSC1, SACK1G, SAXO4, SCAND3, SEL1L, SELPLG, SHFL, SLA, SLC6A13, SLC7A7, SLC8B1, SMAD7, SNX7, SP100, SPOCK2, SRGAP3, TBX19, TECTA, TEX14, TG, TMEM232, TMEM236, TMPRSS11D, TNFAIP2, TNFRSF10B, TNFSF9, TOGARAM1, TRIM14, TRIM22, TRIM39, USP28, VXN, ZFYVE1, ZNF211, ZNF425, ZNF583, ZNF596, ZNF610, ZNF704, ZNF773, ZNF778
Column: Table_5.xlsx-Sheet1-Gene; Table_5.xlsx-Sheet1-Ensembl_ID
Caption: ZIKV, including 122 that were positively correlated and 24 that were negatively correlated ( **Supplementary Table 5**)  Correlation Analysis  Click here for additional data file

Paper: PMC8100333
